Gene lists read by software from the paper's tables and supplementary files (Rummagene). Names were converted to human gene symbols, whatever the organism studied; row order is not kept.

Genes (7): METTL1 RPS27A SDHA UBA52 UBB UBC WDR4
Column: 41419_2024_7042_MOESM1_ESM.pdf-0-HSPA1A

Paper: PMC11384789
